Gene lists read by software from the paper's tables and supplementary files (Rummagene). Names were converted to human gene symbols, whatever the organism studied; row order is not kept.

Genes (1287): TRIM33, NEFM, KDR, EEA1, ATP8B3, DACH1, PDCD4, TNFRSF8, SCYL2, PLA2G2D, EPHA1, CEACAM6, ZIC1, KIF26A, PCDH20, GRM4, USP18, H1-2, COL6A3, MYSM1, PCDH18, SLC7A3, H2BC5, FOXD1, NSUN5, TULP4, ZDHHC20, TIMP3, OR1S1, EVI5, PIN4, VKORC1L1, FYB1, MUC19, NUDT16L1, MLXIPL, HOXD4, ANTXR1, SPP1, CDC42BPA, GRIA2, MT1H, MMP25, TDRD1, SERPINE2, DNAAF4, MPZL2, ARHGAP29, DHFR, CD24, MBNL3, PLAC8, RUSC1, ISLR, ECM1, TLR8, NMU, LOX, ARMC2, PRRG1, INHBA, RC3H2, RAI1, GDPD4, PLEKHG4, RND2, ZCCHC2, H3C8, ZNF521, ATAD3B, ANKRD26, CPXM1, ZMIZ1, FAP, HCAR2, SRY, IER5, TSPAN14, TM4SF1, LTC4S, MAP10, AP2B1, ARF3, TRAP1, STYX, YKT6, NAT9, CIZ1, APOC1, ZNF462, TFEC, HOXA3, CYP2R1, NUP210L, CCL3L1, PLIN4, SPRY2, ZNF398, PLXNA2, MAEL, MYL10, OR2S2, DNAJA4, LAMC3, ZNF548, OCM, ZNF575, PRSS8, PATJ, ZAR1, TLCD1, MYL4, GRB10, ARRB1, PTPRZ1, CALB1, CREM, KRT19, MAP4K4, RLN1, NCOA2, S100A16, ASL, LRAT, IRX4, PRPS1, SNRPA1, SLC25A30, CD8B, MEIS1, SFTPD, PWWP2B, MMP20, GBP5, FLRT2, SLCO4A1, KCTD19, PTPRD, PTCH2, PAGE5, IL1R2, CEBPA, NDRG2, TAC3, SNX10, RPSA, FGFR1, B3GNT5, TRIM66, SLC9A7, COL7A1, CCDC80, PCDHB5, PLN, DPPA2, MGST1, SERPINE1, SDS, CDH2, G6PC3, BRAP, COL4A6, ODC1, ECRG4, SYNPR, THNSL1, PTGES, PTPN22, GPC3, EYS, CLIP3, RBM38, ADGRA2, LYAR, STYK1, CCN1, SOX1, GSR, F3, OLFML2B, APCDD1, MT1G, VPS25, FXYD5, MBTPS2, ECHDC2, PSRC1, SPATA12, TAS2R9, YBX2, ASCL1, KCNJ14, GAPDH, PRAC1, LIN7B, COL10A1, ANXA3, RUNX3, ZAN, ATAD3C, BTN3A2, BIRC3, CPNE1, OR4F15, TIGD6, NACC2, DSG3, SPAG6, PDP1, CPE, NDUFB3, NPPB, DHDH, PIEZO2, SPATS2, SLAMF7, IHO1, NF2, XPO7, FGF9, ATF3, MCAM, STXBP6, PRAMEF11, PLPP2, MT1B, MT4, ITPA, CRABP2, IL2RG, ZFP57, CDKN1A, ANKRD18A, PCSK9, KIT, GPNMB, ZNF285, RABL3, CARD8, ATG9B, CGNL1, GHRL, NR1H3, FAM9C, KCNQ2, CNMD, APOB, CXCL14, STK17A, NBEAL1, THBS1, RUBCN, UBE2H, PIPOX, NEDD4L, CBS, LAMB1, NANOS1, NMNAT2, LRRC34, TAGLN2, PLK1, UBOX5, SNAP25, TLE6, ZNF527, ESRP2, PERP, CLTRN, SLIT3, H2BC3, PGAP6, NDFIP2, CD69, ME1, CDK5, GMPR, DBNL, GABRA5, STRN, IGSF6, ADAMTS4, EIF5A, VLDLR, OAF, LTB, PON3, MMP11, GNB2, PFN2, GABRB3, PLCD4, SYTL4, PYHIN1, SMCHD1, TRIM28, ABHD8, COP1, ZNF235, BTBD8, PTPRR, CRTAM, MMRN2, ADAMDEC1, APOC2, CPEB1, GCNT2, DOK3, CYTL1, BATF, NID2, NLRP9, TRIP10, PLPP3, LEFTY1, ANO4, STON1, NLRP2, COL18A1, PDPN, ST6GALNAC1, NKX2-8, RGS7, GHR, MLF2, NODAL, PTPRU, MAT2A, SLC22A1, TMEM47, ZFHX4, DST, MAN2C1, RIT2, COL5A1, LAMC1, SKAP1, LPXN, ASNS, DMD, DNAJC5B, GSG1, TRIM60, GFI1, RNF167, SPAG1, MID1, GIP, NLRC3, GABRA3, SEMA4C, POSTN, CCDC18, TERF1, LHFPL2, SLC39A3, TFAP2C, DOCK11, ERVW-1, CEP78, MLPH, SPTLC1, IFIH1, TRHDE, TFAP4, ZNF469, ITGAV, SSTR1, SERINC5, RNF39, CDH1, AFP, PSMB9, ADCY1, RPL11, JADE2, GALE, RTP3, TMEM35A, PYCR1, NUDT15, PRND, TUBB2A, PLAC9, ULBP2, PITX2, SINHCAF, MEIS2, FOXO4, PPP1R12B, ACTG2, GNPNAT1, DNAJC15, GLYATL2, STC1, BAG3, ZSCAN2, ID3, GDF15, PLCE1, PEMT, MPHOSPH6, GDPD2, H2AC1, NR2F2, PCDH17, COPZ2, YARS1, DPY19L1, THBS2, GPM6B, KRT18, RTKN, CTSE, NUDT11, IL21R, MACROH2A2, CAGE1, PLEKHA7, EIF4EBP1, ELP5, CCNB3, TIMM22, PRKCH, FCGBP, EGR3, NRG1, FOXS1, HSD17B13, MICU3, TNFSF15, TARDBP, MGP, WNT2B, RPRD1A, PRKD1, WWOX, GABRD, EDNRA, ASS1, LIM2, SLC34A1, SNX9, GPHA2, ADAM32, OSBPL3, RPA4, WDR47, H2AC8, ASPN, SPRY4, MAST3, H2AC6, SLAMF8, CNGA1, EMD, EMP1, ADAMTSL3, AS3MT, CAMK1, CDA, JCAD, SOSTDC1, ODAD4, ZHX1, GNA12, BCHE, KCNMB4, ABCG2, POR, SUCNR1, COL1A1, NID1, PTGDS, PIK3CG, PFKL, RHOD, CXCR6, BCL2A1, GALNT10, ADAM8, HDGFL1, FBLN1, C2orf66, ANKRD36B, PDGFRA, EMCN, SLC6A8, BNC1, ALDOA, GP1BA, RHOT2, ACE2, PCSK6, CATSPERT, DUSP5, KIF2B, DCSTAMP, KCP, AKT3, CCL3, GZMB, GOLGA8A, ZNF662, OR2W1, HSPA12B, KCNMA1, PDE6G, IGDCC3, ECM2, XCL1, SRPX, SCIMP, CDH11, LUZP1, OR52N5, ST14, CAV2, NMRK2, THBS4, IL19, GATA2, MRPS34, CYP2C8, BSPRY, UGT1A8, PAGE3, CIITA, MT1M, CYTIP, IGF2BP1, SOX2, L2HGDH, PLEKHF2, SMPD2, COL9A1, SERPINH1, TJP2, MT1F, ATG5, MDK, CKB, DNAH10, KISS1, TRIM16, NXN, ZCWPW1, H2BC17, SKIL, SEMA3C, TNFRSF12A, TSPAN12, MTUS2, KRT17, ZNF610, FLNC, CYP2A6, CLEC4E, CSMD1, SHROOM3, DLC1, GJA1, MIER2, AADAT, PARVA, PDIA6, CCR5, DHRS9, MT1E, KCNK12, OR1D4, TLE4, PPP1R1B, NKX3-1, ATP1B1, HES7, LMNA, CRISPLD1, TNRC6A, MAN2A2, RNF17, S100Z, AP1S1, SIK2, PAQR5, CRLF1, PTPRB, LYSMD4, TAGAP, SFXN1, COL14A1, AEBP1, HSPBAP1, FMOD, FLVCR1, ATG10, ATOSA, AMDHD2, AVL9, YPEL2, COL1A2, RPS6KA1, HTRA3, GNAI1, EVI2A, FCRL5, PIKFYVE, CREB3L1, CRIPTO, DPPA5, FADS3, IQCH, SERPINB2, RAB34, GAD2, KCNK4, LAMA2, NR5A2, TCF3, PCSK1N, H2BC13, SCNN1A, TDRD7, CTSV, FOXP4, CCL18, SEPHS1, RUNX1T1, IRF4, TIMP1, MIA2, KIAA0513, TAX1BP3, FSTL1, FABP7, MATN2, SYT13, LGALS2, DYSF, MRPL12, DDIT4L, MFAP5, TFPI2, TDRD12, IKBKE, SPTBN1, LRRC32, UPP1, ZNF234, WNT5B, SLC35F5, COL22A1, ETV4, CYP2B6, DCAF11, STOX1, MYL5, ADGRG6, ZMPSTE24, KIF1A, EVI2B, HORMAD1, AK5, AMY2B, KLK14, ANAPC4, HMCN1, AIRE, PAWR, MAGEA4, ZNF396, ZNF443, CYP39A1, PIWIL2, CDK14, PBXIP1, CACNA1G, CD3D, KREMEN2, SLC31A2, APOBEC3G, DRG2, PYGB, NNAT, SNAI2, TCP11L1, ITGA3, F13A1, CRYGB, CRYBA4, UBD, ACBD6, ANKRD2, ZNF14, GLI3, HTRA1, H1-4, GRB7, FBN2, CEMIP2, HBE1, CHD7, CREB5, H2BC12, BRSK2, CUX2, TRMT9B, MRS2, SAXO6, DCLK3, CCL4, PRAME, ENPP1, EFS, IFITM3, N4BP2L1, UGT2B4, RBP1, ZBTB38, RNASE1, IL12RB1, IL17D, HK1, GZMA, NUDT14, KLHL10, USP46, HERC5, OTULIN, PGGT1B, VCAN, COMMD2, PLLP, ZCWPW2, CPS1, NT5E, EGFL6, GFRA1, LILRB1, ZNF432, KCNJ1, PBX1, PODXL, GKAP1, COL6A2, ITLN2, CRABP1, STXBP5, IGFBP4, PCSK1, RPS6KA5, PDE4DIP, SPESP1, HOXA10, KLF5, KCNK1, DPYSL4, KERA, TRANK1, MARCHF3, DPPA3, PRM2, GPC1, OR7D4, CTDSPL, STK39, CD48, P3H3, CAMTA1, ZNF607, FBXO15, GPR85, COMMD3, SERPINB5, EPS8L2, SH3YL1, VNN2, MAGEB17, MIB1, TMEM31, HIP1, CAPN13, WNT8A, WDR4, MS4A5, SCN4A, LRATD2, GNGT2, PDE9A, MARCHF1, CD40LG, PCOLCE, IFIT5, LDLR, ENHO, MMP12, ZNF177, CDC20, GLT8D2, ICOS, SMCP, CLDN6, SLC2A3, TEDDM1, KLRC2, GSDMB, GNG11, EPS8, DTX3L, MITF, SPARC, NPTXR, H4C4, LIN28A, ARGFX, LILRB4, TOMM40, MSRB3, IL13RA2, DCAF12L1, MAGEC2, IL7R, P2RY14, TDG, CCL22, CLDN7, SLC29A1, GADD45A, YAF2, SLC16A1, COL4A4, CALD1, COL5A2, SFRP1, TNFRSF17, BTRC, EZR, HCAR3, SULT1C2, TGM5, FABP5, MAP3K5, PNOC, PTN, FMN2, RHCE, UBASH3B, AVPR2, NDUFAF7, ACP3, EDNRB, UGDH, FAR2, ATP12A, PTGIS, NPM1, GPAT3, ZNF250, ASIC1, DCLK1, PPP1R14B, SLA2, CD160, CPNE2, TNRC6C, ZNF490, PLA2G7, CORO2A, ZFP82, TNNC2, ZMAT1, ADCY7, FNDC5, HERC4, DNASE1L3, ICE1, KRTAP22-1, MEST, SLC4A4, ACSL6, TUBB2B, TCF7L2, ESM1, GRIK4, DNMT3L, IRGC, TNFRSF10B, RTP1, PASD1, BCR, TRPC6, TCERG1L, RAMP2, DZIP3, ZNF641, IRX1, ZIC3, MATCAP2, GFPT2, SERPINB9, ENTPD5, SLITRK6, MPPED2, PPP1R2C, SV2B, STAB1, PRUNE2, TMOD1, IL18, RBMXL2, GREM1, LYST, GAPDHS, VSNL1, OR6K6, TNFSF9, B9D1, CYP27B1, CHST7, PDGFA, CCDC38, NPFF, SYT7, NETO2, ZNF280A, RBFOX2, LPO, BNC2, SCG3, TUBGCP3, CD36, PLA2G2A, SEMA6A, CDO1, SMARCA1, SFMBT1, SYT1, PTP4A1, KMO, RASGRP1, APOD, COX7B2, BBS9, MME, CLEC12A, WWTR1, MAGEC1, LEP, ITGAX, CPEB3, PRICKLE1, GZMK, ALYREF, PRSS35, SELENOV, RRBP1, HPX, ERLIN2, TPI1, GFPT1, CTNND2, COL16A1, SLC39A7, OTUD3, ZNF233, THAP9, TCL1A, GPR18, HMGA2, TNFRSF10C, MFAP2, TNPO3, PIK3R3, GABRE, ETV5, ASB9, ADIPOQ, FA2H, SFT2D2, MT1X, TET1, TMEFF2, CYP1A2, LEFTY2, TIE1, MEGF9, VPS13A, TPD52L1, VTI1A, MANEA, BARX1, HDAC2, ZMYND12, AKR1C2, SLC22A15, TBC1D23, WDR55, BCL11B, LUM, ADGRL2, SEMA4B, CARD11, ADAM23, MN1, CFAP251, ANKRD22, LMAN2, CDX1, PEX11G, H2BC21, TNFRSF25, TIPE2, ISL1, NRCAM, ZNF382, H2AC16, SCAPER, CHRM5, ZNF621, RRAD, FGF2, ALPP, TPD52L2, VPS13B, FGFR4, CYP27A1, ATAD3A, ID1, ATF2, DNAJB6, CD9, POMC, DPEP2, MAD2L2, SLC2A1, EMILIN1, CFH, ASAP2, VGF, MT2A, CACHD1, MSX2, FDXR, PIP5K1B, MYCT1, RHBDF1, HYAL1, MT1A, CTSS, SULF1, H4C6, LRFN5, PRB3, MTHFD1L, CXCL9, TNFRSF1A, HHEX, LUZP4, ZNF649, CAVIN3, CCRL2, MESP1, ARFRP1, RRAS2, STAT1, IL12B, TFPI, ABCC2, DDHD1, CAV1, GNE, EN1, CNTNAP2, CELSR1, IFNG, RNF182, ZNF471, ROR1, KDELR3, STT3A, H2BC1, STXBP1, ZNF697, IGF2BP2, CERS4, FOS, OSBPL10, NAP1L1, CD5L, TTK, MYCL, HNRNPDL, CD200, RPRM, GPR171, EFEMP2, PRPF4, HOXC13, FABP4, KCNJ12, SRD5A3, TDRD5, OLFML3, AKAP3, SLC16A3, BCAT1, F11R, GPR19, LY6E, KRTAP9-2, GON4L, ZNF404, MYO1B, CAMP, GULP1, AIM2, WFDC1, TAS2R46, DDX25, SPINK2, SMTN, FRAS1, AASS, TNFAIP6, PTPRC, TBXT, DCX, ABCB8, NECTIN2, ABCD4, MUC4, ELAVL4, CHMP4C, SSPN, TFDP3, LRRC17, PRSS21, CBX3, G3BP2, DNMT3B, BOLA1, NCEH1, ADGRL4, CEP295, SOX17, SLC25A18, HDC, CHRM3, BIN2, TRIM48, LDB2, NLRP7, KRTAP3-1, GRTP1, AGT, PDCD5, MELTF, OGN, SLC9D1, BCL7A, MLN, TNFAIP2, ARID5A, COL21A1, COL3A1, CTHRC1, SLC17A2, OR1F1, TOX, VNN1, SCARA3, NUP153, S100P, FBXL13, COL15A1, SLC15A2, TTC29, CYP4F11, CITED4, ZNF292, CYP2D7, LIPA, TRIM43, HACD1, DAAM2, ASH2L, CD27, GBP1, H2AC25, NAA16, GNG12, NRN1, EXOC6, FSCN1, POU2AF1, NIT2, RGS5, UMODL1, HPDL, AQP6, PJA1, ARRDC3, ZNF585A, STAP1, LOXL4, IL1RAP, SKP2, UGP2, FERMT2, SACK1F, MAGEB1, GPC4, CCNA1, PDGFRB, SLC38A6, DPT, CISH, MTNR1A, UHRF2, DENND1C, TMEM14A, LRRC1, MMRN1, APOA2, ANGPT2, ENO1, FBXO45, CSGALNACT1, SCHIP1, PDHA1, CAPN6, CLDN10, STRA6, GDF3, TIMP4, CHRND, LMO2, CHML, H2BC11, SLC25A11, MXRA5, DDX4, SELP, IL22RA1, CHI3L1, HLA-DQA1, ANKH, PRDM14, HESX1, CX3CL1, CCL19, KANK1, OR3A3, CD151, EVC, HLA-DQA2, KRT8, GAS2, BMP4, APLP1, PIWIL4, RAB3D, FZD7, NPTX2, IRGQ, POLR3G, EXOSC2, NANOS3, RENBP, MDH2, PIK3C2B, CGA, FJX1, DEFB124, DDI2, SCRG1, GAL, ZC3H6, CXADR, DIAPH3, TNS2, SOX9, SRXN1, CCN2, INKA1, TCF21, PLAT
Column: pgen.1005415.s008.xlsx-H_-_Sem_-_EC_group-Gene_Symbol; pgen.1005415.s008.xlsx-H_-_Sem_-_EC_group-Gene_Symbol_1

Genes (8): BMPR1B, BMPR1A, SOX2, BMPR2, BMP7, SMAD4, BMP4, SOX17
Column: pgen.1005415.s008.xlsx-I_-_BMP-Unnamed_1

Genes (14): SOX17, ACVR1C, INHBC, SOX2, ACVR2B, ACVR2A, INHA, INHBA, INHBE, LEMD3, TGFBR3, INHBB, ACVR1B, FST
Column: pgen.1005415.s008.xlsx-J_-_ACTIVIN-Unnamed_0

Genes (29): WNT11, FZD5, FZD2, WNT5A, WNT6, WNT9A, WNT7A, FZD9, WNT10A, WNT3, FZD7, WNT1, FZD6, WNT7B, WNT8A, FZD1, WNT5B, WNT8B, WNT2, WNT2B, WNT9B, FZD3, WNT10B, FZD4, FZD10, FZD8, WNT3A, WNT4, WNT16
Column: pgen.1005415.s008.xlsx-K_-_WNT-Unnamed_0

Paper: PMC4520454 (part 3 of 3)
